Paper: PMC2810324 (part 2 of 3)
Source: Rummagene, which extracts columns of genes from supplementary tables. Genes are given as human symbols even where the study used another organism, and not in the table's order.

Column: pone.0008856.s003.xls-no_gender-Gene_Symbol
Caption: different lists were compared for both conditions (details are provided in Tables S2 and **S3**)  (3.40 MB XLS)  Click here for additional data file
Genes (590): CSF3, ALPG, ADCK2, FLCN, CCDC121, KDM2A, RPS27L, MAP3K19, NAT2, ENO1, FERMT2, ACOT7, DCTN1, GNL3L, GRM8, LRRC47, MYOZ3, PAPPA2, REEP5, TMEM41B, ALDOC, CERS6, CNN2, DDC, ENTPD7, PTK2B, CHKA, SLC16A3, CRTAC1, DENND2A, B3GAT3, ROGDI, TMBIM4, ASPN, UBXN6, KRT10, FAM107A, NOL7, CANX, WRNIP1, DHX30, INA, TMEM158, H4C3, MAPK12, DHX9, TFR2, BNC1, KDM4C, ID2, PTPRS, RPS6KC1, YME1L1, CD163, MX1, ARK2N, SLC28A2, ACACB, PTGDS, GNRHR, PIGC, PKNOX2, CSRP2, CIT, TMEM255A, MAGI2, CHRNE, RANGAP1, FAAP24, DYNLT3, PTGES, ACADM, KBTBD11, NRGN, IRF1, NRN1, HMGCS2, KIAA0513, HERC1, SLC26A4, RPS15, CEACAM1, LRRC61, HERC2, POGLUT1, COLGALT2, GRIN2C, JAM3, PCGF2, PLEKHB2, XPO7, BOK, EPS15, ADAM30, PDE4DIP, SPATS2, LHPP, MT1E, IGL, CCNI, PUS7L, STXBP1, GSTO1, LIN7C, CAMLG, ADAM19, ATP6V1F, ARHGEF12, FGF20, THSD4, HARS1, CLIP3, RAD54L2, MAP2K1, SCIN, NOMO2, LSG1, CMPK1, VAT1, TOP1, VENTX, SUCLG1, RAB6A, HTT, VPS37C, ATF7IP, FZR1, GNS, COXFA4L2, NPHP4, FIG4, ABCC8, ZSCAN9, FXYD3, UBE2Q1, ATP8B1, UBE2K, TMPRSS11D, PSMD2, CHL1, RAB40B, HMGCR, SH2B2, OPN1SW, NCAN, PEX26, PQBP1, PRKCI, FUCA1, RUFY3, TMX4, MEX3D, CYB5B, SRP19, CA6, PNPO, ANAPC5, PEX19, MRPL34, ATF3, RPL34, AK1, PAF1, CPT2, PCNX2, PDHB, MT2A, PDGFA, SERHL2, ART4, DHFR, ZNF587, RBM4, MACF1, TOMM70, PPIG, CDK8, WDR45B, NCR3, RGL1, GTF2E1, PLA2G4C, UBQLN2, ERH, PDE3B, RIC8A, TFAM, SVIL, C19orf53, RETN, CASP9, NDUFB5, ATF2, SLC2A5, BRPF1, IFI44, KCNIP1, ALPK1, BRIX1, MPPED2, SF1, ADAMTSL4, DPT, GALT, CLN5, MSRB2, PNMA2, UBA1, SMIM14, FGF13, ATP2A2, SCG2, KIF1B, DLK1, AP3S1, MAPK1IP1L, CARS1, WBP1L, C1QTNF1, VEZT, SEPTIN9, LSS, LDHA, CASP6, ARNT, YEATS2, ELOVL6, ABI2, ZNF365, PTAFR, CTSE, JUND, SINHCAF, SNRPD2, LHX1, MBTD1, TCF7, PIAS1, MAFF, HMBOX1, MAPK9, CKAP5, REC8, UQCRC2, CTNNB1, ATXN1, FNTB, VPS4B, SNX2, GTF3A, LGALS1, ATP5ME, FBXO2, SLC30A9, RMC1, ECM1, SNAP91, CRX, ZDHHC13, MAPK1, CDC14B, MTMR4, HTR2A, DLG5, SLC18A2, FKBP2, GLI1, MLLT11, LRRC8D, SPO11, NHLH1, NEK2, RTCA, HOXA5, CCNH, DIAPH2, HACD1, NXF1, SLC26A3, SPOCK2, JUN, TRAM2, USP9X, MOB4, GSTZ1, LMAN2, TAGLN3, RUSC1, ATP8A1, SOX30, FAM13B, KCNMB2, SLIT1, SETD1B, TAF1B, KRT83, DNAJC6, ATP5F1E, RAN, SMO, GALNT3, PVALB, SEH1L, SSTR3, SLC17A3, ERBB2, CALR, ANK3, LDAH, TSPAN12, RNPS1, PREPL, GABARAP, OR2H1, NSG2, TRIM26, MFSD11, PPP3R1, ACOT13, TIMM8A, TLE5, PSMB1, WDR7, SV2C, NDFIP1, LMO4, CAPN5, NET1, RIMS1, SLC2A4, SOS1, ACSBG1, ZC3H15, SNRNP70, TBC1D4, USP14, SCD, CLPTM1, GAD1, TENT5C, IKZF1, INPP5A, PTMS, SEC11A, TMEM14A, RETREG3, NREP, PTPN1, CDH15, BRD8, TMPRSS4, COPS5, RHOT1, MFN2, PEG3, RHEB, RCBTB1, SH3BGRL, PPP1R13L, TMPRSS5, ATP5MF, TMEM87A, TIMM17A, IARS1, CHD7, BTNL3, VSNL1, MVK, ATP1A1, TPGS2, LARP7, RETSAT, AQP8, CPS1, LAPTM4A, CBX1, TP53BP1, CCL16, TLE4, RPL41, SRRM1, AQP6, AHSA1, LIN7B, TAS2R14, CUX1, PCDHGC3, PATZ1, KIR2DL4, PMCH, PALB2, CRYBA4, HNRNPA2B1, MAP2K7, SRSF6, ARL2, ZNF214, OBSL1, MAT2B, PPP1R1A, TNS4, PEX7, CDKN1B, MATN3, CTNNA1, NDNF, TRIM33, HNMT, EYA4, PPM1B, PAX9, OSBPL9, FADS3, KIR3DS1, CMC2, LEPROTL1, SYNJ1, NDUFAF3, SKIC2, SLC25A44, SLC7A5, HAAO, KCTD2, NYX, SEMA4C, MGST3, HEXIM1, SLFN12, SPATA2L, CCDC91, ERO1B, CSNK2A1, RAB21, AKTIP, POLH, CRABP2, LDOC1, SERPINH1, YPEL5, TSPYL1, PSMD1, RERE, RPL18, TBX10, HLA-A, RIDA, MEA1, GOLGA8A, NARS1, SERTAD2, SLC35D1, CRISP2, ZNF395, PEA15, MYO7A, MATN1, KPNA2, PYHIN1, MTCL1, PSMD9, ORC6, XK, LCAT, TRAK2, JAK1, COTL1, CDH4, NCAM1, WDR19, MED14, GNPDA1, MIF, TMED9, SERINC1, BTBD1, EVL, CCL7, EVX1, ST7, CD81, MDH1, POMT1, TMED10, MAP2K5, IL1A, COL1A2, SYNM, CUL3, RPS6KA5, DSPP, XYLB, KRT32, TPP1, NAP1L3, PCP4, PPA2, NGLY1, PIKFYVE, KHK, PTPRH, SERF2, BRF1, PNLIPRP1, AFF4, DAPK2, DBP, ELF3, CUX2, POLR2L, RECQL, FOXP3, PMEL, TMEM184B, SLC66A1, C2CD5, FKRP, CIZ1, USP7, FBXL2, KCNA1, DUT, KIR2DL2, TSR3, PPP6R3, SDCBP, CADM1, NOP14, TNFAIP3, FSCN3, EHBP1, PBX1, NCDN, APOO, PSIP1, SRPRB, GAB2, DAP3, RCAN2, MT1X, ZNF532, ELOC, HECA, MCFD2, RPA1, POLE2, SLC41A3, HNRNPH3, LOXL2, TNFRSF13B, BCR, AKAP11, TFG, SPDEF, HDAC6, NPHS2, KRT85, TRIOBP, TARS2, CXCR2, ICAM4, TXNL1, IDH2, RFTN1, CLCN6, DLGAP4, DUSP14, PSMB6, OLA1, ZNF189, MT1G, NR4A2, PTPRZ1, PTP4A1, CYFIP2, DNAJC8, CD2BP2, UBE2J1, PHF21A, GANAB, SMPX, TUBA1B, LSM1, TMEM8B, QDPR, GRHPR, HOXC4, RAD23B, ATN1, IFT52, POMP

Column: pone.0008856.s003.xls-fN_fPD_vs_mN_mPD_unequal-Gene_Symbol
Caption: different lists were compared for both conditions (details are provided in Tables S2 and **S3**)  (3.40 MB XLS)  Click here for additional data file
Genes (74): BAZ2A, STK24, MECP2, DDX50, FAIM2, GABARAPL1, SMARCA1, NFASC, TRAM1, MCF2L, PIP4K2B, JUNB, SNRK, SNW1, RBM8A, NUP58, POFUT2, TIAL1, IGFBP7, PPFIBP2, ITPK1, NOLC1, HADH, TIMM44, LRCH4, PICALM, EPHA5, TJAP1, RPS19, ADGRD2, GNA11, PRKCA, AP2A2, KPNB1, RUNX1, GYG1, RAB2A, MATR3, LANCL1, ARHGEF10, EIF2S1, TMED2, RPS2, AQP1, SNTB2, NFKBIB, SEPTIN6, SRSF3, SAP18, RBFOX2, ANK2, MACROH2A1, TRAPPC9, SEMA3F, FEM1B, DNAJB1, TBC1D9B, SLC9A5, COL7A1, RPL14, CCT8, RPS17, MED27, U2AF2, ATP6V0E1, GMEB2, ATP2A3, PRKACB, ZMYND8, ACLY, NF2, ELOB, GRB10, SLC1A4

Column: pone.0008856.s003.xls-fN_fPD_vs_mN_mPD_equal-Gene_Symbol
Caption: different lists were compared for both conditions (details are provided in Tables S2 and **S3**)  (3.40 MB XLS)  Click here for additional data file
Genes (434): HPRT1, TRMT61A, CDHR5, DBT, ALDH3B1, ATP5MC3, KIF5C, OSGIN1, APOC1, PRPS1, SRP14, IFNA21, RHOQ, ALDH3B2, DAG1, ARF4, DDO, SLC6A7, EIF1, PEBP1, PINK1, GLS, ADAP2, GORASP2, CHCHD2, GNAS, CENPI, APMAP, AGTR2, KDELR3, PLAUR, ST3GAL5, CHGA, GRIN2B, NFE2L1, SERINC3, TP63, DYRK1A, NDUFB3, CISH, DYNLRB1, FHL1, ARHGEF2, CTSL, ACTR3B, EIF3L, PMM2, ODC1, KLK5, TGFB2, VPS53, CDH17, MAP3K3, CCL13, COL4A3, LDB3, SYNGR3, TRIO, EGR4, GRM7, GNB1, PITRM1, MACO1, NPPA, DHRS2, KCNAB3, CD84, SNX10, MORF4L2, GTSE1, BEX3, LPAR2, AGFG2, MMP14, EOLA1, SENP3, TOP2B, FNTA, PCDHA9, MAN1B1, EIF4A1, NFYA, USP10, SDC2, CAMSAP2, WNT10B, RPL38, ARHGAP26, TSPAN13, SEC14L4, ELF2, OLFM1, OR7C2, GUK1, VAV3, ARSB, MAPK11, WDR76, ATP5PF, CTAG1B, CACNB3, PTPRF, HSPE1, ETV5, NRG1, DNM3, OSGIN2, OAS3, ATP5IF1, MZT2A, UPK1B, SOBP, RHBG, KCNAB1, KYNU, RNF17, ERBB4, GLI3, ZFR, TNFRSF25, ELK3, NUP210, PITPNA, MRM2, ADD2, TMT1A, UBAP2L, SCD5, SMARCA2, GK, ALDH1L1, ACTL8, TNFRSF10B, CFAP20, GP9, GNAO1, HTR2C, TMEM92, NUAK1, NHERF4, MYO7B, ALCAM, NEFL, TMEM184C, PIGQ, TSHZ2, NIBAN1, TEK, BATF3, SLC7A11, HNF4A, TERF2IP, WASF3, OLFML2B, ROR1, HNRNPDL, CCNT2, CFTR, DDX17, BEX4, COX7C, ZFAND6, TNN, CDC5L, SELPLG, GGA1, DDIT4, PAFAH1B1, APOBEC3C, DKK3, FAM162A, DHPS, COX8A, PDE2A, IFNA14, ELOVL1, UQCR10, UBQLN4, NRIP2, SNCA, GUCA2B, CHST5, TUBB2A, IRF3, SLC6A1, PARP4, LAMC3, KRAS, EFS, ARF3, PCMT1, FAM234B, ETV1, FBXO9, SHISAL1, MLLT10, KIF3C, CCNT1, GLTP, IVD, MAGED1, TAF10, CEP350, RGS12, CALCOCO1, POGZ, DDX28, PIWIL2, GABARAPL2, FGFR1, RAP1GAP, CD40, HLA-C, SMARCA4, MTAP, SORL1, TUBB2B, AP3B2, RAD54L, DSCC1, MOBP, AFDN, NOS1, XPO1, EID1, CTBP1, ENO2, BUB1, MR1, PIK3R2, TPP2, KLHL28, AP5M1, TUBA4A, SCAMP1, GFRA2, NCOA3, ADD1, PARP1, GNAI3, PFN2, RPL37A, NDUFA6, SNX4, HNRNPC, DPEP1, RNF114, PAICS, PLIN3, PLAAT2, TLE1, CTCF, UQCRH, RPL4, USP15, CAMKK2, NASP, VDR, TK2, NIF3L1, MYOG, SARAF, GTPBP4, GLRX3, EPB41L3, PSME3, ZFYVE9, MBD5, SUMO3, PLK3, EPB41L5, FLVCR2, ZC3H7B, RLF, GART, TAAR2, FYN, CCNF, PDE4C, TGM4, GHITM, FXYD2, DYNC1I1, DEXI, LAMA2, SYNJ2, CADPS, GRIN1, DSC2, NRP2, ABR, NFATC2IP, EHMT2, SIVA1, LMO3, ATF4, TTC3, APOL5, STAT2, NFRKB, HUS1, ST3GAL1, RCOR1, PDGFRB, GALR1, ARMCX6, COX7A2L, TBXA2R, CD63, LMAN1, RTL8C, FABP2, ZNRF4, PSMD4, RPS21, MRPL15, SRGAP3, RPL6, SNRPA1, CACNA1C, PSAP, SIRT5, ANGPT1, ARVCF, SLC35E1, DSN1, LYST, FGF23, PGK1, CDC25A, SLC35A1, AQP3, ELOVL2, SPTBN1, PLSCR2, TPSAB1, S100A14, KIR3DL2, ELOVL5, ATP5PD, ESR1, C6orf62, ENOPH1, DRD2, SCRN1, LIN28A, ATP5MJ, HEMK2, IQSEC1, LILRA2, STC1, NDUFS3, NDUFB2, NDUFS6, TINAGL1, CHRNA4, CAPZA2, PFKFB3, TUBG2, ENTPD1, AP2B1, GLIPR1, E2F4, PDCD2, SCAPER, TAS2R1, PLCB4, ATP5MG, HOXC13, CSGALNACT2, NFATC1, CTLA4, TUBA1A, YWHAQ, KIDINS220, ESPL1, UBE2E1, LRPPRC, NUP188, ATP6V1E1, CALM1, ZNF562, TSPAN31, NRBP1, SNAPC3, TTLL5, BEX1, GATA3, MOAP1, DLG3, TUBB3, MCM3AP, TRMT112, RANBP9, ADAM12, TNPO2, PUM1, TUBB4B, TMBIM6, CLTA, CLTC, PSMB4, FOSL2, HFE, MELK, PCLAF, EXOSC7, IDS, PARD3, CACNG5, ZNF606, SLC27A5, HNRNPK, MMP25, CD44, NISCH, SDHC, RAB27A, IFNA17, SRSF1, SLC8B1, COL11A2, SYT1, GCLC, EPB41L1, ATXN2L, ICA1, CARD14, SCARB2, CNTNAP1, NDUFB8, BNIP3, TRIM38, CASZ1

Column: pone.0008856.s003.xls-fN_fPD_vs_mN_mPD-Gene_Symbol
Caption: different lists were compared for both conditions (details are provided in Tables S2 and **S3**)  (3.40 MB XLS)  Click here for additional data file
Genes (508): SELPLG, OSGIN1, NRG1, SLC8B1, ADAM12, GTPBP4, PSME3, SEPTIN6, ATP5PD, PITRM1, STK24, CD40, TAS2R1, KIDINS220, CACNG5, CHGA, SLC7A11, RBM8A, GLTP, KYNU, DDX50, TPP2, CTCF, MYOG, DDIT4, RAB2A, TBC1D9B, SRSF1, CHRNA4, TIMM44, RPS21, NASP, MELK, GORASP2, CALCOCO1, MMP14, IDS, ZFYVE9, ARHGEF2, NUP210, COL4A3, PTPRF, HEMK2, TSPAN31, SYT1, NOLC1, KCNAB1, TNPO2, DLG3, USP10, TERF2IP, GYG1, CCL13, PRPS1, RAD54L, GATA3, CCT8, CISH, PAICS, TSHZ2, EOLA1, PRKCA, ABR, TPSAB1, GLI3, PPFIBP2, LAMA2, RUNX1, DBT, TGFB2, KPNB1, ARMCX6, FAM162A, DYNC1I1, CHST5, SMARCA1, CFTR, RAB27A, NDUFB3, VPS53, SCRN1, UQCRH, PGK1, RPL6, COX8A, TINAGL1, FGFR1, PFKFB3, WDR76, KLHL28, HSPE1, CENPI, SENP3, AQP1, TRAM1, FOSL2, RPS19, C6orf62, TLE1, ALDH3B2, DDX17, NDUFS6, SLC27A5, NFATC2IP, PDGFRB, LILRA2, OLFM1, LAMC3, ENTPD1, SNAPC3, PUM1, OLFML2B, NIBAN1, SCAMP1, ELOVL1, NDUFS3, HNRNPC, PDCD2, KIF3C, FAM234B, TRIM38, COX7C, GABARAPL1, ATP5MJ, UBQLN4, RANBP9, COL11A2, RHBG, NUP58, MOAP1, ATP6V1E1, PARD3, CNTNAP1, RPS17, COL7A1, MMP25, UBAP2L, NFE2L1, ELOVL2, SNRPA1, SNCA, SMARCA2, FABP2, SORL1, XPO1, AQP3, IFNA14, PLSCR2, SRP14, SCAPER, PLIN3, SUMO3, CD44, ARF3, MRPL15, PARP4, SLC6A1, MCF2L, SCD5, USP15, HFE, EXOSC7, NDUFA6, AGFG2, FYN, CCNT1, IGFBP7, ARHGAP26, ATP5PF, RNF17, MOBP, HNF4A, DEXI, DYRK1A, GK, RPL4, ST3GAL1, TIAL1, FBXO9, MAP3K3, CALM1, PICALM, GNAS, MATR3, GRIN1, PCMT1, EPB41L5, PIP4K2B, HLA-C, GRM7, CD84, RLF, GNAI3, TMED2, UQCR10, YWHAQ, E2F4, RTL8C, DNM3, DRD2, ITPK1, AGTR2, CTLA4, IFNA21, ZC3H7B, TUBA4A, ZMYND8, PEBP1, GGA1, FNTA, HOXC13, RHOQ, CASZ1, GNAO1, RPL14, CDC25A, OSGIN2, ATP5IF1, LRCH4, ST3GAL5, MTAP, ESPL1, MR1, SIVA1, CDHR5, ATP6V0E1, GFRA2, MAPK11, NISCH, COX7A2L, CSGALNACT2, BEX3, ETV5, ODC1, VAV3, HUS1, ALDH1L1, RCOR1, GMEB2, LRPPRC, SLC35E1, ELK3, NOS1, NIF3L1, NF2, TMEM92, TUBB2A, DYNLRB1, SNW1, LYST, NUP188, NRP2, PARP1, CCNT2, TAAR2, EPB41L1, EFS, SDHC, GRB10, TRIO, NFYA, PFN2, SAP18, APOL5, LMAN1, BATF3, SNX4, TP63, GCLC, PIGQ, U2AF2, DAG1, LPAR2, FGF23, MLLT10, BUB1, WASF3, ATXN2L, GP9, TGM4, CHCHD2, PCLAF, GART, EIF3L, PLAAT2, PAFAH1B1, CEP350, TUBA1A, TJAP1, OR7C2, WNT10B, PCDHA9, PDE2A, CACNB3, DDO, EGR4, BEX1, RAP1GAP, KLK5, BNIP3, SNRK, HPRT1, SIRT5, ADD2, TRMT112, MAN1B1, SARAF, IVD, CLTA, ZFAND6, ADGRD2, DSCC1, PLK3, SOBP, PRKACB, FXYD2, KIF5C, CD63, FLVCR2, ACLY, CADPS, RGS12, RNF114, ERBB4, GLIPR1, TSPAN13, RPL37A, ADAP2, FHL1, DNAJB1, NFASC, TMT1A, NFKBIB, AP2B1, NHERF4, HADH, ATP5MG, NCOA3, FAIM2, EIF2S1, SEC14L4, TEK, ANK2, MCM3AP, MACROH2A1, ETV1, POFUT2, CTBP1, STAT2, RPL38, EHMT2, TUBB2B, GLRX3, UPK1B, ACTR3B, ATP2A3, ESR1, HNRNPDL, DDX28, TUBB3, AP2A2, SRGAP3, NRIP2, PITPNA, GUCA2B, ELOVL5, BAZ2A, TMBIM6, KDELR3, MECP2, ARHGEF10, LMO3, GUK1, GABARAPL2, PLAUR, NRBP1, STC1, AP5M1, ANGPT1, TNN, IQSEC1, PINK1, TRMT61A, SHISAL1, MACO1, ENO2, MZT2A, PIWIL2, SMARCA4, CACNA1C, PSAP, CAMSAP2, PLCB4, ENOPH1, LDB3, SLC35A1, TOP2B, NEFL, ELF2, GNB1, PDE4C, CFAP20, GLS, APOBEC3C, MBD5, ZFR, BEX4, ALCAM, SDC2, POGZ, ATF4, OAS3, EIF1, ACTL8, GNA11, TNFRSF25, MAGED1, PIK3R2, MYO7B, CAMKK2, NDUFB8, VDR, ELOB, KIR3DL2, EIF4A1, EPB41L3, SLC1A4, SRSF3, MRM2, SYNJ2, CCNF, APMAP, ARSB, NDUFB2, FEM1B, EID1, CDH17, TUBG2, NUAK1, DSC2, SERINC3, NFATC1, ALDH3B1, DHRS2, APOC1, ZNF606, DSN1, SPTBN1, CARD14, AFDN, ZNRF4, NPPA, AP3B2, IRF3, CTSL, TMEM184C, ADD1, EPHA5, LIN28A, GHITM, GRIN2B, TK2, UBE2E1, SNTB2, PSMD4, LANCL1, CTAG1B, HTR2C, KRAS, TUBB4B, CDC5L, RPS2, ARF4, NFRKB, PMM2, TRAPPC9, GTSE1, SYNGR3, SLC9A5, DPEP1, RBFOX2, SNX10, DKK3, ICA1, SLC6A7, TNFRSF10B, KCNAB3, IFNA17, CAPZA2, MED27, ATP5MC3, PSMB4, TBXA2R, S100A14, HNRNPK, ZNF562, TTLL5, SEMA3F, ARVCF, SCARB2, DHPS, ROR1, CLTC, JUNB, TTC3, MORF4L2, GALR1, TAF10

Column: pone.0008856.s003.xls-fN_mN_vs_mPD-Gene_Symbol
Caption: different lists were compared for both conditions (details are provided in Tables S2 and **S3**)  (3.40 MB XLS)  Click here for additional data file
Genes (19): GPLD1, GMEB2, HNRNPC, DDX11, TTC3, EIF1, DDX17, EPB41L1, TNPO2, SIRT5, TSPAN31, COL7A1, GNA11, RGL2, ATF6B, XPO1, PUM1, ITM2B, ADGRD2

Column: pone.0008856.s003.xls-fN_mN_vs_fPD-Gene_Symbol
Caption: different lists were compared for both conditions (details are provided in Tables S2 and **S3**)  (3.40 MB XLS)  Click here for additional data file
Genes (79): PUM1, DIDO1, SLC11A2, ZER1, TEX2, AKAP8L, ABCC10, TTC3, CFL1, ANK1, ADGRD2, RALGAPA1, KRT24, ENOSF1, NRXN2, SNRPD1, TSPAN31, XPO1, TNIP2, NCBP2, GSK3B, NDUFC1, HMGN2, CRAT, CREM, DXO, STX8, KCNN3, TRMT5, RYR3, GMEB2, HNRNPC, CSNK1A1, GNA11, EPB41L1, NBPF10, APBA2, NOL11, SH3YL1, RAMP1, PPP6R2, LARS2, MLH3, ANKRD36B, ADGRL1, CX3CL1, SIRT5, DNM2, RND2, EIF1, BRD4, SRRT, MINK1, VGLL4, TPD52L2, DDX17, EIF2B2, GSTT1, TNPO2, SEPTIN7, TNS1, DECR1, RRP1B, FAM171A1, FOXO3, MLF2, TTYH1, ST13, PTPRN2, GGPS1, FBXO42, INPP5B, SOX4, COL7A1, MAPK6, MAPT, KLHL22, DNAJC7, SCCPDH

Column: pone.0008856.s003.xls-fN_mN_fPD_mPD-Gene_Symbol
Caption: different lists were compared for both conditions (details are provided in Tables S2 and **S3**)  (3.40 MB XLS)  Click here for additional data file
Genes (14): EIF1, TSPAN31, HNRNPC, PUM1, GMEB2, TNPO2, COL7A1, EPB41L1, DDX17, TTC3, ADGRD2, SIRT5, XPO1, GNA11

Column: pone.0008856.s003.xls-fP_mPD-Gene_Symbol
Caption: different lists were compared for both conditions (details are provided in Tables S2 and **S3**)  (3.40 MB XLS)  Click here for additional data file
Genes (8): GNAI1, TOPORS, SLC2A1, SLC7A8, HTATSF1, ATP1A2, TTC19, RPL23A

Column: pone.0008856.s002.xls-fN_mN-Gene_Symbol
Caption: (relaxed conditions). Six different lists were compared for both conditions (details are provided in **Tables S2**)  (2.14 MB XLS)  Click here for additional data file
Genes (87): PTPRN2, INPP5B, FBXO42, NBPF10, GPLD1, ZER1, EIF1, MINK1, RRP1B, RYR3, SEC14L5, CSNK1A1, RUFY3, DNM2, SLC35E3, NDUFC1, SLC11A2, TSPAN31, DXO, HNRNPC, RALGAPA1, ABCC10, NONO, CDS1, EIF2B2, MAPK6, NCBP2, ST13, EPB41L1, GSTT1, SCCPDH, CRAT, ENOSF1, FAM171A1, ATF6B, SOX4, GGPS1, TRIM33, CFL1, DIDO1, GSK3B, KCNN3, GNA11, COBL, CDC42BPA, RGL2, YTHDC1, STX8, ADGRL1, SNRPD1, PALM, KRT24, CNOT7, SRRT, THUMPD1, HBS1L, TNS1, PPP2R5E, PUM1, MMUT, ITM2B, TEX2, XPO1, KLHL22, SERPINA3, DNAJC7, MAPT, HMGN2, PIPOX, AKAP8L, FBXW7, APBA2, TNPO2, TPD52L2, ANKRD36B, ADGRD2, NRXN2, DDX11, S100A1, RND2, ANK1, SEPTIN7, SH3YL1, FOXO3, BRD4, SIRT5, COL7A1

Column: pone.0008856.s002.xls-mN_mPD-Gene_Symbol
Caption: (relaxed conditions). Six different lists were compared for both conditions (details are provided in **Tables S2**)  (2.14 MB XLS)  Click here for additional data file
Genes (708): TTC28, PIWIL2, ST3GAL4, TARDBP, THBS3, PAX8, HSPA12A, SERP1, EPB41L2, RPL22, RPS21, SLC35H1, NDUFC2, SNN, SAP18, EIF1, HERC4, ELOB, BIN3, PHOX2B, LRCH4, RTL8C, NDUFAB1, TXNRD1, CPM, WASF1, PCDHGB5, PLP2, IL21R, POLDIP3, ACOXL, FLVCR2, MAP3K3, DNMT3B, ATP5PB, PARK7, CYP11B2, RYK, OSGIN2, GDF2, FOSL2, LAMA2, RPL31, RAB38, STRN, JTB, NDUFB2, GUCY1B1, MGAT4B, TAAR2, ATF7IP2, SMAD4, MYT1L, HNRNPDL, CCHCR1, COLGALT1, SLC25A5, RPL7A, SFTPC, SPACA1, PCDH11X, HNRNPR, SLC45A2, EIF4H, CACNA1C, ITPR3, PHKA2, SLC34A1, METTL1, OGFR, GATD3, CTAGE1, ADD2, TAL1, DDX17, SH2B1, HDHD3, CALCOCO2, RSRC2, MSX2, RFX3, RAD51C, DCSTAMP, PRRG4, PLPPR2, DSC3, SAP30, TRAF6, IPPK, SUPT6H, GGA1, RAB1A, TSC1, SCUBE3, UQCRH, MT3, B4GALT4, FUZ, SDHC, MAGED1, ERBB4, PEBP1, AARS1, GALNT1, DDX11, PCDHA9, GRSF1, FOXL2, NCKAP1, CREBZF, MOBP, PLXNB1, PDCD2, CD40LG, RAC1, COL8A2, PINK1, HPSE, CCDC9, RPL37A, MRPL15, ALDH4A1, XPO1, SLC24A2, EPS15L1, RPS27, MTAP, RHBG, AURKB, NPR3, ATP6V1A, RPS20, TIMM44, CDK5RAP2, BSN, ZNRF4, PTPRF, RBBP7, RAB6B, RPL37, TLR2, GRM7, RPL17, POU6F1, CD177, TLX1, RTL10, SEMA3C, JOSD1, EIF5, KCNA10, HIPK3, SCN3B, NACA, UCP2, LIN28A, TXNL4B, TUBB3, TPT1, KCTD17, ACTR3B, KYNU, ENO2, CD63, MTNAP1, ATP6V1C1, NDUFB6, DUS2, PLA2G7, DRD2, TUBB2A, LTK, HRK, MMP16, BHLHE40, ZNF613, CPNE6, CENPF, RPS17, WASF3, CARD14, ARL6IP1, ROCK1, SELPLG, PICALM, CCT2, RANBP3, PSMD4, PAGR1, CHST5, RPS6KA2, TNFSF10, LCOR, SIGLEC1, TOP3B, RPS11, RHOA, VDR, CYP2C9, CALM1, WDR1, CD84, VPS13D, DDX5, UQCRB, KLRC3, CDC42EP3, PRKACB, CRHR1, BTBD3, CDC25A, KRAS, MMP25, ESPL1, MPRIP, SLC6A1, DYRK1A, TSC22D1, CLTC, DELE1, RPL3, ZNF197, MAP7D3, NASP, FGF23, AGRN, RNF122, DDB1, SELENOF, KLHL2, ACTG1, FXYD2, GPM6A, BTK, TRPC1, ATP6V1E1, KRT38, CCK, FAU, PSMB4, MYL6B, CCDC134, PIP4K2B, CDC5L, BCL7C, MELK, ZNF606, COX7A2L, ZNF24, FTH1, ZNF710, KCNJ5, EIF4G2, NF2, TAS2R10, MC2R, PDCD1, PBXIP1, CACNB2, CYTIP, DYNC1LI2, PDIA3, ABHD18, RBFOX2, RPS29, TMEM254, FILIP1L, TMEM184C, SLC35A1, RPL8, H4C5, TINAGL1, SLIRP, DERL1, SNX3, ARF4, AGFG2, HOXC11, LDHB, EDC4, FCGR2C, PGM1, DSN1, COX7C, ALCAM, CCNT1, BUB1B, E2F1, BNIP3, SPTBN1, SRCAP, SUMO3, RGS17, CRP, HTATIP2, MARCHF5, CFAP20, APAF1, PPP3CA, RPL12, DPYSL2, CHRNA4, AP2B1, USP10, UPK1B, ZZEF1, BAAT, TFCP2, EEF2, MPI, HMGCS1, ENTPD1, BEST1, CYP3A43, SKP2, RPL32, HBA1, RPL27, PRKCA, CYBB, WNT10B, MRM2, DLG3, PSG9, TM6SF1, NFATC1, GP9, ALOX15, HAND1, BAG6, ABTB2, BCL2, HNRNPA3, EPHB4, ATP2B1, RPL30, ATAD3A, MRPS12, BMP1, HCFC1, IDI1, SLC29A3, RPLP1, NAP1L2, PECR, CREBL2, ARHGAP25, PAFAH1B1, RPS19, PGK2, RTN4, COL11A2, TACC1, NDE1, ZFX, ETV4, PIK3R2, ARFGEF2, CDC25C, MRC2, TM2D3, ARHGEF15, OLFM1, PSAP, TNFRSF10B, S100P, GRB10, RPS4X, ATP5PD, PRSS16, MRPL3, EHMT2, IQSEC1, CIRBP, RPL23A, HSPE1, NFRKB, LEPR, KCNG1, FPR2, FRMD8, PTTG1IP, CLIC5, COX5B, CKB, CFDP1, PGRMC2, ATP5MG, HSPA8, TONSL, HFE, KCMF1, BASP1, RPL15, LSM2, PRTN3, TCF25, ACLY, RAD21, ST3GAL5, MBD2, FGB, VPS35, TRMT61A, PLSCR2, ATP5F1A, UBE2I, COX17, MORF4L2, FTL, CD44, EIF4A1, RXRB, EMC7, HLA-DRB1, ALKBH4, TNPO2, DHX15, CCT8, PARP4, NHERF4, KRTAP5-8, SERINC3, KHDRBS1, CEP350, MPP3, RNF17, HNRNPK, GRIN1, BTNL2, FNBP1, OVOL2, SERPINB13, MAPK8, PPARD, BCAP29, GART, HIP1, OR10H3, ALG3, BATF3, LAMTOR5, MPZ, GABARAPL2, TRIM32, LILRA2, GJC2, WWC2, EIF4E, DBT, PSMB5, PRMT2IP, NLRP3, ATP1B1, OAS3, GET1, SH3GLB1, RAB27A, GON4L, IDS, NSF, CCNT2, IFI35, B3GAT1, ATF4, RAD54L, SHB, HK2, RPS7, GADD45G, EEF1A1, EFS, ADAMTS20, HOXC13, MMRN2, TGM4, IL17A, AP3B2, RPS6KA4, DNM1, FEZ2, ARVCF, GRWD1, MYL6, CCIN, NOP53, ZMAT4, RPL38, RUNX1, AJAP1, C14orf132, KLHL1, PLIN1, KRT9, GPR20, APOL1, EMP1, AGTR2, RPS27A, RPL24, RPS10, ZSCAN18, RPL6, HUNK, HUWE1, BAG3, GAPDH, SRSF3, BTN3A1, CYB5A, GABPB2, LPAR2, KRIT1, SMARCA1, APMAP, RBM8A, LZTS1, SLC1A4, ZBP1, RAP1GAP, CCT4, HSP90AB1, PPIA, COX4I1, PBX3, UBL5, RPS2, ARHGAP24, NSMAF, C2, OAT, NDUFB1, POLR2F, ELAVL3, CFP, DHRS9, HNRNPF, RAPGEF2, TAOK2, GABRB1, MTOR, TOLLIP, CDHR2, H4C9, DYNLRB1, DDX25, WNT8B, CDH17, ZNF93, PCYT1B, EPB41L1, HSP90AA1, GPRASP3, GRN, SLC8B1, TCTN3, ITK, PRDX6, NR0B2, CACNB3, NOS1, ATF6B, TMBIM6, EIF4A2, BBS1, GSN, CCKAR, PPP1R3A, NRBP1, SPRY1, SOD1, KIF5C, RCOR1, SAFB, APOC1, DEXI, COMMD3, AOX1, MBD5, TEK, HSPD1, HERPUD1, PGAP3, TIMM8B, SIX5, GPAA1, CCNJL, BEX3, ZFP36L1, NIBAN1, TGOLN2, ZSWIM1, GFPT1, PNMA1, CHCHD2, PSD3, MARCO, PCBP2, RPL4, KMT5B, ATP5MC3, SORL1, ZMYM4, EIF3L, PAK2, POLM, RGS12, COXFA4, LDLR, TUBB2B, HNRNPA1, KCNMA1, SH3BP5, SARAF, MAN1A1, FSCN1, SUB1, CENPI, DYNLL1, CEP85, NGRN, SNCA, ODC1, FGFR3, ATP2C1, NOLC1, GIMAP5, HMGB2, LRRTM4, PPP2CB, TOP2B, PPP5C, NPR2, GHITM, PTGIR, RPL14, RAP1GAP2, ATIC, CXCL1, SEC61B, ABAT, IFNA7, YWHAZ, FYN, RPS25, ATP5PF, NELL2, SMARCA2, ABHD3, GTPBP4, CCL13, PCDH1, ARPC2, ADORA3, HLA-DQA1, INO80B, EPB41L3, CD8B, BLVRB, MAGEH1, SPEN, CPA2, CISH, GMFB, RPL5, GRIN2B, GSTA4, SLC6A4, HPCAL1, TUBB4B, BCCIP, KIF5B, CTSZ, ETFB, TUBB, TAS2R4, PTEN, SERPINE1, ADGRD2, BAG1, AKAP12, EFNB3, ARL3, MMP2, IFNW1, NCR1, LYST, SRSF1, MACROH2A1, NDUFB8, PGK1, ITPK1, CEBPB, AIRIM, VHL, CLTA, MICAL2, RPL13, HADHB, SLC30A5, HINT1, DLAT, PHF3, SPIDR, ZNF154, FRMD4B, RPL7, ZFAND5

Column: pone.0008856.s002.xls-fN_fPD-Gene_Symbol
Caption: (relaxed conditions). Six different lists were compared for both conditions (details are provided in **Tables S2**)  (2.14 MB XLS)  Click here for additional data file
Genes (838): RIPOR2, ZSCAN12, SPINT1, RSF1, SPON1, SPN, GNA11, TAOK1, DPM1, CAPZB, TPSAB1, C1QTNF3, MIER2, TXNDC9, WWP2, RDH11, LBP, STX12, FLRT3, TRAM1, WDR82, ZNF331, GML, QKI, DGCR2, DNAH9, POLR2E, MOBP, VPS4A, SCML2, SOS2, KCNQ2, GFAP, PLSCR2, ZFAND6, PTPRJ, GOLGA2, VAMP3, NIBAN1, CRK, PTHLH, FXYD2, TNFSF11, FAN1, KIFC1, TFAP2A, TOMM34, PDGFRB, MYO5A, SARAF, RBFOX2, AKT2, IFNA16, F2RL2, ZNF26, TCEA2, GGCX, ATM, HCCS, PAFAH1B1, FEM1B, SYT12, SDC1, EIF4B, PDCD6, MATR3, BMAL1, ABLIM3, TBPL1, DBT, ATRN, MLH3, ATP5MJ, COPS7A, ST13, NDST2, PRDX2, MICU2, ABCC10, PRKACB, CCDC40, POP5, IKBKG, NXT1, DDR2, TRPM2, TMEM176B, PRRC2C, N4BP2L2, SRSF1, CNTRL, NDUFC1, HNRNPC, SRPK1, SRSF2, SGCD, ZNF232, WDR5B, DEGS1, KRT18, MARCHF2, SLC50A1, ADAP2, CHRM5, TPI1, DNAJC7, SAGE1, TOP3A, SPAG9, MEF2B, MAP2K3, GRK2, CA9, TRIM38, NDUFB2, DNAI7, NUP210, HLA-C, FLOT1, CYP1A1, ALDH7A1, GAP43, BBS4, SP100, PIK3C3, NOL3, MYO7B, ITFG2, ASXL2, ALDH3A1, RGS3, ARSB, MTMR1, TSC22D3, TM9SF3, KCNJ14, NIP7, GNG4, MRM2, CRAT, RETREG1, HOXD11, PPFIBP1, CMTR1, PHF7, DDHD2, TMPRSS2, ACAN, FMO2, RNASE2, ATP2C2, FKBP8, ARG2, PCLAF, LRRC49, DDAH1, OPHN1, INPP5D, CCL13, DHX40, CISD1, SEMA6A, TOM1, ISOC2, SIGLEC7, HOXC13, MBOAT7, NODAL, NR5A1, ADD2, COL2A1, ARMCX3, ZNF85, ETV1, GDI2, CLIC2, ENO3, TDO2, OR7E24, CEP68, ZDHHC17, CDK2, YRDC, GTSE1, HNF4A, PAX3, CDH16, TBC1D2B, CYB5R3, GGA1, CCDC15, DYM, RPH3A, DAP, CSNK2B, GRAP2, MAGEA12, ATAD2B, MRPL49, CCDC28A, RPS17, L2HGDH, CTLA4, MACROH2A1, MAN2A2, ATP6V1E1, MAPK6, PFKFB3, THOP1, APBA2, TMEM161A, GPD2, RCHY1, TBCA, CNIH3, CLDND1, NDUFA6, METTL3, C6orf62, GLI3, MED8, TNFSF15, RUNDC3A, ALCAM, ADARB1, CHRNB2, PPP4C, GCLC, THBS1, AGRP, EIF3M, PUM1, DNAH3, FOXO3, RBM22, TNFRSF1A, PIGQ, CASC3, NOP56, AGL, TPP2, BIRC5, PLLP, PDXK, ADGRL1, TNK1, PEBP1, NOD2, NPLOC4, GDE1, PRKCQ, COL5A1, RBM41, NR2F1, PDK3, SIDT2, ZMIZ2, PTPRF, SF3B1, SC5D, MYCN, COL6A1, SFXN3, BRD4, LUC7L3, ABL1, PIEZO2, CLTC, PJA2, IRX4, DGLUCY, RETREG2, POLD4, CD82, RAB5B, EPB41L1, COX7C, ACAA1, TRIM10, CTSC, MAN1C1, LAMA3, ADH1B, TMEM222, SLC39A6, NBPF10, CHAT, SLC35A1, SEC22B, SIM2, ZER1, SRRT, CXADR, ARAF, DEXI, ECE2, ERBB4, UBE2E1, TMEM50B, RTL8C, ST3GAL5, ATG12, STX8, DVL3, AKAP6, GGPS1, CDKN2C, PLIN3, CHAC1, SH2D3A, GRIA3, ADAP1, HSF2, PPT1, PKNOX1, MNX1, NADK, SIRT5, KLHL21, ATP5MC3, GPX7, CD84, HLA-DPA1, PAX4, TXNL4A, MCM3AP, NOVA1, SPON2, ZNF669, EXOC7, EAF2, CANT1, BTRC, PSMD13, PSMA7, TNS1, KYAT1, CD19, ADSL, GPR157, TBC1D5, FBXO7, CHD4, DHX34, RYR3, IFI6, HAL, ARF3, PCMT1, SMARCA2, HMGB1, B4GALNT1, SCAMP1, FGFR2, SCCPDH, MICALL2, SULT1A1, KLHL3, IQSEC1, ADCY2, CD46, MGAT3, KIAA0319L, ZWINT, NUBPL, HOXD1, CTBP2, SAP18, FAHD2A, LMO3, CHST5, CRLF3, SYN1, NPPA, RUNX3, BUB3, MECR, CELSR3, TMCC1, RPL37A, HMCES, RPS21, HSPB3, CLASP2, CENPI, KANK1, APOBEC3C, PRDM2, MAPT, RNASE1, MAP2K4, COPS2, PTDSS1, CYP3A4, HSF2BP, GATA2, GLRX5, NCBP2, FAM162A, TSPAN13, MAN2B2, PLAUR, PSG3, CLC, MMP14, LAMP1, FKBP15, COL7A1, C6orf47, CDCP1, AQR, TKFC, CTBP1, ALDH6A1, ADAMTS2, POLR2C, MINDY2, SCAMP2, EHD1, KCNN3, FAM168A, GGNBP2, RET, ZMYND8, PLCXD1, LYL1, PLK3, PRKCZ, ADAMDEC1, EPHA1, NENF, RPL38, PAPPA, PRDM10, UBE4B, PAFAH2, LY9, ITPR1, BCAN, PPP6C, ITGAE, SSTR4, SRGAP3, TIMM13, BCAM, PPP1R16B, BPHL, B4GALT5, CD86, FKBP1A, CAMK2A, SLC17A9, CHRNA4, ANAPC13, UMPS, PRPS1, LAD1, ANK1, RLF, IFNA4, SRP72, HNRNPA0, EGFL8, SLC2A3, REEP4, SLC16A10, FAM171A1, STK24, GCDH, MECOM, SPTBN4, MISP, EVPL, FGA, HAUS5, TBXA2R, ELOB, LIMS1, GNG12, GPATCH4, LGR5, KRT17, SCGN, TAT, EIF4G3, PTPRN2, WASF3, ELK3, RB1, LAMA2, NT5DC2, ETS2, UQCRH, CSDC2, ATP5PO, MRPS14, DPAGT1, FAM149B1, OTUB1, KERA, CCR10, PDE4D, PHF1, CDH18, NUSAP1, ZC3H4, KLHL28, ACTN2, GSTT1, ELOVL4, CSDE1, BMP5, FASTK, CHD5, GOLGA4, RAD17, EMD, ERLIN1, PADI4, NRXN2, JRK, UBA3, NDUFB11, ATP6V0C, SAG, RHBG, MTRF1L, CDIPT, SLC2A6, PAWR, SLC24A3, HIGD2A, FAM234B, SLC43A3, PRR13, PPFIBP2, NPDC1, GPR153, DIPK2B, GUK1, HLA-G, UBAP2L, TSPYL2, MNT, CYP2D6, OPA1, AKAP7, TSLIG3A, MED13L, ITGB1, TRIM37, LMTK1, EPHB3, BIRC3, SGSM3, PAPOLA, MEPE, PCNX1, STOML1, PID1, MTMR9, CADPS, DRD1, AGTPBP1, PI4KA, TCF4, CCNT2, EIF1, MTMR12, ERAP1, SMARCA4, MEGF6, DDRGK1, RAB3GAP2, TUBD1, IMMT, PLXNA3, CYRIA, LDLRAD4, FBXO42, GFRA2, OR12D2, OSGEP, NDRG4, CREB1, CXXC4, SNRNP200, PTPN11, TECPR2, CTCF, PIGP, TCP1, TRIM44, RECK, TTF1, EOLA1, CAT, DENND1C, BDH1, TP63, DAGLA, INTS7, PBX2, TEX2, EDNRB, MGLL, HNRNPH1, TNFRSF21, EBP, SMN1, SEC24D, SF3A2, ATXN10, TUSC2, PLK1, PDE4A, MR1, CCDC69, ZNF665, SLC12A7, PSMB2, STK38, RTN1, RBM26, KATNB1, CER1, SHOX, SLC9A2, STAU1, ARMH3, NDRG2, XPO6, ASTE1, RUBCN, OPRK1, CLDN7, SCN11A, TRIM9, UBE4A, PRKAR1A, TBC1D9B, GPR12, GNG3, EMC6, CERK, GLI2, PLD1, CCPG1, EHMT2, TJAP1, SEC14L4, FBXL18, ANGPTL2, NIF3L1, FBLN1, GNB1, RIPK2, MTTP, TTLL4, IMPDH1, WNT10B, IL12RB2, PHLDA3, GAS6, ENSA, ANTKMT, DHCR24, ITGA6, TXNDC15, BMP4, TLE1, NFKB2, H2AX, LILRA2, HYAL1, DRD2, WTAP, SLC7A1, MMP26, KLHL22, ZNF471, GALNS, ARHGEF11, PLA2G15, ARHGEF2, PCF11, ASCL1, ZNF446, AKT3, MSL3, CDC25B, USP6, RSL1D1, TXNRD2, GABARAPL1, NHP2, SNRPA1, INPP1, RABGAP1, TMEM248, MED26, GDF3, NOS1, RAD23A, PPEF2, ACTN3, PDLIM4, ELAC2, TMEM258, MRPS35, SURF1, TK2, ZC3H7B, SCN7A, TIMM44, LRCH4, ARHGEF10, SYNCRIP, F10, SMAD2, PRRC2B, PLEKHM1, PLXDC1, LSP1, ARHGAP33, FASLG, ANKMY1, RFX5, NCAPH2, LARS1, PAH, TGFB2, CCL19, MRPL20, CYLD, RNF126, IL18, CBX6, MCUR1, IGSF9B, PPP2CA, GDF10, ZNF8, EIF2B2, PPP1R15A, ZNF384, SFRP1, XPO1, UROD, APOC1, ZNF606, RXRA, LTN1, GNAZ, ARFGEF1, ERC1, PSMA4, NOLC1, TUBG1, PCLO, ABCF3, GNAO1, STK25, SEPHS1, ABCA3, MED27, AKAP8L, CES2, MINK1, PRKACG, CAD, TAPBP, CAPZA1, OLFM1, OS9, DTX3, NISCH, CX3CL1, LYST, AFDN, ZAP70, KYNU, PLA2G4B, GYPE, RPN2, UPF3B, CAPN9, MYO1C, ARVCF, TPH1, TYMS, CHST10, INPP5B, BBLN, SELENOW, HYAL3, RORB, SAE1, MARCHF8, PLCB1, FBXO9, DHPS, SNX13, NBL1, CACNA1H, KLHL9, PXMP4, CILK1, USP34, KLK3, MRPL52, NOTCH3, CTSA, S100A9, UPP1, KIR3DL1, TRANK1, CBS, ZNF451, RIMS3, ZFYVE26, SLC6A1, NRIP2, WARS2, NFE2L1, SKAP2, HMOX2, TACR1, RND2, SEC23B, COX10, FABP2, TIE1, U2AF2, CD40, COL4A3, CCNF, FNTA
